Gene lists read by software from the paper's tables and supplementary files (Rummagene). Names were converted to human gene symbols, whatever the organism studied; row order is not kept.

Genes (22): SGCE NKX6-1 ACCSL OR10W1 GPCPD1 FCHO2 SKOR2 BRAF KLHL29 FBN1 SLC12A5 KRT4 SAPCD2 INHBB PLG MYH6 MUC4 DOP1B DYNC1H1 TP53 AHNAK MT-ND4
Column: 12885_2015_1955_MOESM1_ESM.xlsx-Tumor-somatic-mutations-Unnamed_5

Paper: PMC4683857
